Paper: PMC5489693
Gene lists read by software from the paper's tables and supplementary files (Rummagene). Names were converted to human gene symbols, whatever the organism studied; row order is not kept.

Column: Table5.DOCX-0-Gene_symbol
Caption: in QM-7 cells. The primers for quantitative real-time PCR were presented in Supplementary Table **5**  Click here for additional data file
Genes (12): PPARG, GOT2, CPT1A, LPL, PPARD, ACSL1, CD36, SLC27A4, ABCA1, CETP, SLC27A1, PPARA

Column: Table1.XLSX-Sheet1-Unnamed_1
Caption: common gene shared by all four comparisons, while PPP3CA was the common gene in WRR.D**1**  Click here for additional data file
Genes (89): MYH13, CCDC50, PHF12, CAPN6, DUSP29, MUSTN1, MDFIC, SAMD4A, SERPINE2, PLA2G4B, CXXC5, MYF6, ASPM, NFATC3, MSC, PPP1R3C, PRELID3A, TSG101, CACNG1, SIM2, FBXO32, KY, ABCA1, KCNJ4, SOBP, PTPRB, KLHL38, OGN, RPS15A, BMP7, ZNF628, HSPA8, SLC20A2, SLC4A5, CACNA1S, FZD7, YWHAH, DNAJA4, PREX2, NRK, SLC1A7, PCDH19, GADD45A, C7, SBK2, TRPC3, ANKRD1, PPP3CA, MICAL2, ASPH, TPP2, SYNPO2, SERPINH1, UQCR11, PPFIBP2, VCAN, SLC27A1, GLS, RHOG, CDH5, MYH9, ADD3, CNTFR, IL6ST, LRIG1, FLNB, MGP, HSPD1, RBBP6, FLT1, PPM1J, MYH11, CREB1, FKRP, NDUFV3, FHOD3, ATP5PD, CASTOR2, MYOT, ITGA6, TNNC1, HSP90AA1, AQP4, TRIM2, HSPB7, JMJD6, TENT5C, RPL39, AMPD3

Column: Table3.DOCX-0-Gene_Symble
Caption: DEGs related to lipid metabolism would be attributable to chicken IMF deposition. Total of **3**  Click here for additional data file
Genes (35): PLA2G4B, PIK3R1, PLA2G12A, ACACB, SRD5A2, ESR1, FNBP1, CAT, TOP2A, CPT1A, MBOAT2, AGMO, FABP6, PRKAG3, PDGFRA, PIK3CD, PNPLA2, AGPAT2, SAMD8, NCOA2, CREB1, DECR1, PLA2G7, ABCA1, LRP1, ANKRD1, ABCC1, YWHAH, GPX1, LPL, KIT, DKK3, SLC27A1, ITGAV, CETP

Column: Table2.DOCX-0-Gene_symbol
Caption: To verify the gene expression pattern of DEGs detected by RNA-seq, a total of **2**  Click here for additional data file
Genes (19): MUSTN1, ANKRD1, CETP, ABCA1, FABP6, PRKAG3, PPP3CA, LASP1, IL6ST, MYH11, PIK3CD, SLC27A1, FBXO32, YWHAH, PPP1R3C, CPT1A, LPL, PIK3R1, CREB1
